Paper: PMC11017648
Gene lists read by software from the paper's tables and supplementary files (Rummagene). Names were converted to human gene symbols, whatever the organism studied; row order is not kept.

Column: 13000_2024_Article_1485.nxml-Table_1-Antibody_1
Genes (8): CD68, CR1, FCER2, MLH1, MSH2, MSH6, PMS2, TNFRSF8
